Gene lists read by software from the paper's tables and supplementary files (Rummagene). Names were converted to human gene symbols, whatever the organism studied; row order is not kept.

Genes (22): ATP11A RGMA ACSL6 TYK2 THBS3 SLC22A31 TRIM46 PLSCR1 ZGLP1 IFNAR2 HLA-DRB1 SLC6A20 DPP9 BCL11A LZTFL1 EFNA4 KANSL1 ELF5 FBRSL1 IFNA10 IL10RB FUT2
Column: 41586_2022_Article_4576.nxml--Gene
Caption: population-specific analyses, we discovered 22 independent genome-wide-significant associations in the EUR ancestry group (Fig. **1**)  Lead variants from independent association signals in the per-population GWAS and multi-ancestry meta-analysisEFNA4TRIM46THBS3BCL11ASLC6A20LZTFL1PLSCR1ACSL6HLA-DRB1LINC01276IFNA10ELF5FBRSL1ATP11ARGMASLC22A31KANSL1.DPP9ZGLP1TYK2FUT2IFNAR2IL10RBLINC00649

Paper: PMC9259496
